Gene lists read by software from the paper's tables and supplementary files (Rummagene). Names were converted to human gene symbols, whatever the organism studied; row order is not kept.

Genes (19): SLC16A3 RNASET2 HILPDA CAV1 UBE2L6 TMCC1 LCP2 ALDOA EGLN3 SLC15A4 CA9 COXFA4L2 ABCG1 NETO2 IFNGR2 SPAG4 DIAPH2 AHNAK2 ENO2
Column: v1.xml-Table_1-Gene

Paper: PMC3642229
